Paper: PMC7479524
Source: Rummagene, which extracts columns of genes from supplementary tables. Genes are given as human symbols even where the study used another organism, and not in the table's order.

Column: ol-20-05-12050.nxml--mRNA
Caption: top ten upregulated and downregulated lncRNAs and mRNAs are summarized in Tables III and **IV**  Top ten differentially expressed mRNAsKRT19AGR2LRP2MUC16PRLRSHANK2SORDSTC2EPCAMPROM1SNORD17LRRC55SDK2CNR2TIE1MARCOFABP4NPIPB3MAST3GRAP
Genes (19): STC2, MARCO, NPIPB3, SDK2, GRAP, MAST3, AGR2, FABP4, MUC16, KRT19, LRP2, PRLR, SHANK2, SORD, EPCAM, PROM1, TIE1, LRRC55, CNR2
